Paper: PMC9528698 (part 6 of 51)
Source: Rummagene, which extracts columns of genes from supplementary tables. Genes are given as human symbols even where the study used another organism, and not in the table's order.

Column: NIHMS1835045-supplement-Supp_table_44_26.xlsx-control_PKP2-Gene
Genes (107): ABL2, ABLIM3, ADAM28, ADAM9, ADGRE2, ALOX5, APRT, BATF, BRCA2, CA1, CCDC200, CCL2, CCR1, CD44, CD55, CDCP1, CLEC4G, CLEC7A, CR1, CTSA, CTSB, CTSL, DNTTIP2, DOCK10, DPF3, ENG, ENPP2, EPB41L3, FAM20A, FCGBP, FLOT1, FOSL2, FPR1, FPR3, FSIP1, GK, GLIPR2, GPR65, GSTO1, HIF1A, HIVEP1, HIVEP3, IL1B, IL4I1, IL4R, IL7, ITGA7, JAK3, KIFC3, KITLG, LAT2, LILRA6, LONRF3, LRP1, M6PR, MARCHF1, MARCO, MB21D2, MCC, MILR1, MNDA, MPDU1, MRPL44, MT-ATP6, MT-CO2, MXD1, NABP1, NCKAP5, NECTIN2, NEURL2, NEXMIF, NIBAN2, NRP2, PCNX1, PKM, PLAU, PLEKHG2, PPARD, PTPN2, PTPN22, PTPRE, RFX2, RHOU, RND3, RNF149, RUBCNL, S100A8, S100A9, SASH1, SERPINB1, SH2B2, SHISA5, SLC16A7, SLC2A3, SOCS3, SPRED1, SSBP4, TGFBI, THBS1, TMEM106A, TMEM163, TPRG1, TYMP, VCAN, VPS35, YES1, ZNF267

Column: NIHMS1835045-supplement-Supp_table_44_26.xlsx-control_PVneg-Gene
Genes (16): BPGM, CTSL, FGF12, FOSL1, FSIP1, ITGA7, LSAMP, MT-CO2, RPL10A, RRP36, S100A9, SEMA6B, SPDYE2, TIMP1, TUBB4B, YES1

Column: NIHMS1835045-supplement-Supp_table_44_26.xlsx-control_RBM20-Gene
Genes (18): CCL2, CLEC7A, CTSL, CUX2, DPP6, FCGBP, FPR1, GK, GRIA4, LYSMD3, PRB2, PRDM6, PTGIR, SASH1, SFRP4, STK32B, YES1, ZNF215

Column: NIHMS1835045-supplement-Supp_table_44_26.xlsx-control_TTN-Gene
Genes (20): CLEC7A, CR1, CRACR2B, CTSB, CTSL, EXT1, FCGBP, FSIP1, HCFC1R1, HPSE, MAP3K19, MARCO, MKRN3, NADK, OSM, PLAU, S100A8, S100A9, SLC2A3, SPDYE2

Column: NIHMS1835045-supplement-Supp_table_12_9.xlsx-control_LMNA-Gene
Genes (117): ABRA, ADAM12, ADAM23, ADRB1, APOD, AQP7, ATP2B4, B4GALNT3, C1R, CACNB2, CADPS2, CCL2, CDH13, CES2, CFD, CLIC6, CLNK, COL6A1, COL6A2, CORIN, CPNE4, DCN, DISC1, DNAH11, EFEMP1, ENO4, ENOX1, FGF12, FHIP1A, FN3K, FRAS1, FSD2, G0S2, GALNTL6, GAS2, GEM, GMEB1, GNG7, GPX3, GRIK1, GRIN2A, GRIP1, GRK5, GRM8, GRXCR2, HEATR5B, HECW2, HTR4, IDH2, IL1RAPL1, ITGA3, ITPRID1, KCNIP2, KIF26B, KLHL31, LPCAT4, LRP1, LRP4, LRRTM4, MBOAT1, MCTP2, MID1IP1, MPPED2, MYH6, MYL6, MYL7, MYO1E, MYOCD, NAV3, NR4A2, NR4A3, NRP1, PDE1C, PFKFB3, PFKM, PHACTR1, PITPNM2, PKP4, PLA2G2A, PLA2R1, PPARGC1B, PPP1R12B, PPP1R13L, PPP1R1C, PRELID2, RBFOX1, RCAN1, REV1, RGS6, RNF122, RNF157, RSU1, SCML1, SCPEP1, SCUBE3, SH3KBP1, SH3RF2, SLC12A7, SLC27A6, SLC29A1, SLC8A1, SMYD1, SPHKAP, STXBP6, TBX20, TESC, TLL2, TLN2, TMEM65, TOGARAM2, TPM2, TRABD, TRPC4, TSPEAR, USP39, ZFP14, ZNF565

Column: NIHMS1835045-supplement-Supp_table_12_9.xlsx-control_PKP2-Gene
Genes (45): ADAM23, ALPK2, ATAD3A, ATP2B4, ATP5ME, CBR3, CPNE4, DISC1, DNAH11, EML1, FRAS1, G0S2, GPC5, GRXCR2, IDH2, ITGA3, ITPRID1, KIF26B, LPCAT4, LRP4, MYH6, MYL6, MYL7, MYL9, MYOCD, PDE7B, PHLDB1, PPARGC1B, PPP1R1C, PRELID2, RCSD1, RIPK1, RSU1, SCPEP1, SLC27A6, SMYD1, SPDYE2, SPHKAP, TBX20, TESC, TMEM65, TPM2, VPS35, WDR74, ZNF714

Column: NIHMS1835045-supplement-Supp_table_12_9.xlsx-control_RBM20-Gene
Genes (18): ADAM23, CDH13, CORIN, CPNE4, FGF12, GALNTL6, GRXCR2, LPCAT4, MYL7, NFE2L3, PPP1R1C, PRELID2, RALYL, SH3RF2, SOX5, STXBP6, TBX20, TSHR

Column: NIHMS1835045-supplement-Supp_table_12_9.xlsx-control_TTN-Gene
Genes (173): A2M, ABCA6, ABRA, ACTA2, ADAM12, ADAM23, ADAMTS6, ADH1B, ADRB1, ANGPT1, ANKRD6, ANKS1B, APOD, AQP7, ARHGAP22, B3GAT2, B3GNT7, BMP7, C1R, C3, C4orf54, C7, CA1, CACNB2, CADPS2, CCBE1, CCDC13, CCL2, CDCA2, CEP85L, CFD, CHDH, CHL1, CHRDL2, CHST9, CLEC2D, CNTN1, CNTN5, CNTNAP3, CNTNAP3B, COL6A1, COL6A2, CORIN, CXCL13, DCN, DHRS7C, DISC1, DNAH11, DNAH3, EDA, EFEMP1, EGF, EML1, EMP3, ENOX1, EPHB1, EPSTI1, FAM81A, FBLN2, FBN2, FER1L6, FGF12, FSD2, FYB2, G0S2, GALNTL6, GAS2, GMEB1, GMNC, GRIK1, GRIP1, GRK5, GRM8, GRXCR2, H2BC21, H4C5, HEATR5B, HTR4, IDH2, IFI27L1, IFITM3, IL1RAPL1, IL1RAPL2, ITGA3, ITPRID1, KAZN, KCNV2, KIF26B, KY, LPCAT4, LRP1, LRP4, LRRC14B, LRRTM4, MAP3K14, MARCHF11, MBOAT1, MEI4, MEIS1, MGST1, MID1IP1, MPPED2, MTA1, MTSS1, MYL6, NALF1, NCALD, NFE2L3, NFXL1, NHS, NIPAL1, NIPSNAP3A, NR4A1, NR4A2, NR4A3, NRP1, NUDT4, OPCML, PDE1C, PDE7B, PHACTR3, PITPNM2, PKP4, PLA2G2A, PLA2R1, PLCB3, POFUT3, PPARGC1B, PPP1R12B, PPP1R1C, PRELID2, PZP, QRFPR, RAB11A, RAB3C, RASSF3, RBFOX1, REV1, RGS6, RNF122, RNF157, RNF212B, ROBO1, RSU1, SACK1B, SCPEP1, SELENBP1, SEMA3A, SH3RF2, SLC29A1, SLC35F1, SLC36A2, SLC38A4, SLIT2, SOX5, SPHKAP, STAT3, STRIP2, TBX20, TECR, TESC, TLL2, TLN2, TMEM65, TOX, TPM2, TRPC4, ZMAT4, ZNF215, ZNF385B, ZNF521, ZNF565, ZPBP

Column: NIHMS1835045-supplement-Supp_table_44_8.xlsx-control_LMNA-Gene
Genes (139): ABLIM3, ACTB, ADAM32, ADGRE2, AKR1A1, APOD, ARL4C, BATF, BCL3, C1QTNF7, C1RL, C4BPB, C7, C9, CC2D2B, CCDC200, CCL2, CCL8, CCR1, CD14, CD38, CD44, CDCP1, CFD, CHST15, CLEC7A, CLEC9A, COLEC12, COPRS, CR1, CREM, CRHBP, CTSA, CTSB, CTSL, CX3CR1, DNM1L, EEIG2, EEPD1, EHD1, EIF2A, ENTPD1, EPAS1, EPB41L3, FCER1G, FCGBP, FCGR3A, FOSL1, FPR1, FPR3, FSIP1, GALM, GK, GLIPR2, GPRIN3, H2BC18, HCK, HIF1A, HIVEP1, HIVEP3, IER3, IQSEC1, ITGAM, JAML, KCNK13, KIFC3, KIRREL3, LFNG, LGMN, LILRA5, LILRA6, LILRB2, LILRB3, LIMA1, LITAF, LMNA, LRP1, LSAMP, LST1, LYVE1, MAGOH, MARCO, MCC, MED12L, MILR1, MKRN3, MNDA, MPP1, MYO1G, NCKAP5, NEURL2, NFKBIZ, NHS, NIM1K, NRP2, P2RY14, P2RY6, PC, PCED1B, PGCKA1, PIM1, PLAU, PLAUR, PLSCR1, PLTP, PPARD, PTPN2, RASSF2, RELT, RND3, RNF149, RNF150, RPS9, RUBCNL, S100A4, S100A6, S100A8, S100A9, SCARF1, SEMA4B, SEZ6L, SLC2A3, SPRED1, ST18, ST8SIA4, STK32B, TFRC, TGFBI, THBS1, TIMP1, TLNRD1, TMEM163, TOR1A, TPRG1, TRPV4, TYMP, VCAN, ZFP36L1, ZNF577

Column: NIHMS1835045-supplement-Supp_table_44_8.xlsx-control_PKP2-Gene
Genes (204): ABCG1, ABLIM3, ADA, ADAM28, ADGB, ADGRE2, AGBL5, ANKDD1A, ANKRD13D, AP1S2, ARAP2, ARHGAP4, ARL4C, ARMC2, BACH1, BCL2L1, BCL3, BLNK, BMP2K, C4BPB, C9, CACNA2D3, CBR3, CCDC170, CCL2, CCR1, CD14, CD200R1, CD28, CD38, CD44, CEMIP2, CHST15, CLEC7A, CLIC1, CLIP2, CMIP, COLEC12, CR1, CTSA, CTSB, CTSC, CTSL, CTSZ, CX3CR1, CYTH4, DAB2, DMXL2, DNMT1, DRAM1, DUSP6, DYNLT5, EEPD1, EFCAB3, EHD4, EIF4G3, ENPP2, ENTPD1, EPAS1, EPB41L3, FAM20A, FBN2, FCER1G, FCGBP, FCGR3A, FLOT1, FPR1, FPR3, FSIP1, GAR1, GIMAP6, GK, GLIPR2, GNA15, GPATCH2, GPRIN3, GULP1, H1-3, H2BC18, HBEGF, HCK, HIF1A, HIVEP1, HIVEP3, HMOX1, HSP90B1, ICAM1, IER3, IGSF6, IL7, ITGAM, KCNK13, KIFC3, KL, LCA5, LFNG, LGMN, LILRA5, LILRA6, LILRB2, LITAF, LMNA, LPAR6, LRP1, LST1, LY96, MARCHF1, MARCO, MBP, MCC, ME1, MEF2C, METRNL, MGAT4A, MIDN, MILR1, MIOS, MKNK1, MSR1, NABP1, NAIP, NCF2, NCKAP5, NEURL2, NFKBIZ, NIBAN1, NOTCH1, NRP1, NRP2, OSBP2, P2RY6, PAQR3, PIM1, PKIA, PLAU, PLEKHG6, PLEKHO1, PLSCR1, PLTP, PNKP, PPARD, PRKCA, PSAP, PTPRE, PTRH2, RAB32, RAB33B, RAP2B, RASGRP3, RASSF2, RELB, RELT, RHOU, RND3, RNF150, ROR1, RPS9, RUBCNL, RUNX1, SAMSN1, SDC3, SEPHS2, SERPINB1, SH3RF3, SHISA5, SIGLEC7, SLC16A10, SLC2A3, SLC4A7, SLC9A9, SNX6, SPRED1, SRGAP3, SSH1, ST18, ST3GAL1, ST3GAL5, ST8SIA4, STAT4, STK32B, STON2, TBC1D9, TGFBI, THBS1, TIAM1, TLE3, TMEM106A, TMEM163, TNFAIP8, TOX2, TPM4, TRIM8, TRPS1, TRPV4, TUBA1A, VCAN, VPS9D1, YTHDF3, ZEB2, ZFP36L1, ZNF100, ZNF577, ZNF710, ZSWIM6

Column: NIHMS1835045-supplement-Supp_table_44_8.xlsx-control_PVneg-Gene
Genes (46): ADGRE2, AGBL5, C4BPB, CCL2, CCR1, CHST15, CLEC7A, CLIC1, CR1, CTSA, ENPP2, FCER1G, FCGBP, FHL2, FPR1, FSIP1, GK, GLIPR2, H2BC18, HCK, HMOX1, IER3, IL17RA, LSAMP, LST1, MYO1G, NEURL2, PGCKA1, PLAU, PLAUR, PRKCA, RASSF2, RELT, ROR1, SH3RF3, SIGLEC7, SIRT7, SLC12A7, SLC2A3, STK32B, TGFBI, THBS1, TRPV4, TYMP, VAV1, ZNF107

Column: NIHMS1835045-supplement-Supp_table_44_8.xlsx-control_RBM20-Gene
Genes (25): ANK2, C4BPB, CCL2, CCL8, CCT6B, CD38, CHST15, CR1, FAAP20, FCGBP, FGF12, FPR1, FPR3, IGSF6, KCNH4, LSAMP, NCKAP5, NRP1, PID1, PPFIA2, RASGRP3, RNF150, ROR1, SASH1, STK32B

Column: NIHMS1835045-supplement-Supp_table_44_8.xlsx-control_TTN-Gene
Genes (100): ABLIM3, ACTB, ADGRE2, ARAP2, ARHGAP4, ARL4C, BHLHE40, C4BPB, C5AR1, C7, C9, CACNA2D3, CAPG, CCL2, CD14, CD44, CFD, CHST15, CLEC7A, CLTA, CR1, CREM, CTSA, CTSB, CTSL, CYRIA, DMXL2, DYNLT5, EEIG2, EEPD1, EIF4G3, ENTPD1, FCER1G, FCGBP, FCGR3A, FPR1, FPR3, FTH1, GINS2, GK, GLIPR2, GPRIN3, H1-0, HIF1A, HIVEP1, HIVEP3, IER3, IGSF6, IL10, ITGAX, KAZN, KCNN4, KIFC3, LGMN, LILRA5, LILRA6, LILRB2, LMNA, LRP1, LST1, LYVE1, MCC, METRNL, MXD1, MYO1G, NCF2, NEURL2, NFAM1, NRP1, NRP2, OSCAR, OSTM1, PLAU, PLAUR, PLSCR1, PPARD, PRKCA, PSAP, RASSF2, RHOU, RPS9, S100A4, SAMSN1, SCARF1, SH3RF3, SLC12A7, SLC16A7, SLC2A3, SOCS3, SRGN, STK32B, TFRC, TGFBI, THBS1, TLE3, TMED3, TUBB2A, TYMP, VAV1, VCAN

Column: NIHMS1835045-supplement-Supp_table_21_6.xlsx-control_LMNA-Gene
Genes (365): A4GALT, ABHD5, ACADVL, ACE2, ACTB, ACTG1, ADA, ADAM19, ADAMTS19, ADAMTS4, ADH1B, ADRM1, AGBL1, AGBL5, AKR1C1, AKR1C3, ALKBH6, AMPD2, ANGPTL2, AP5S1, APLNR, APOD, APOL1, ARF5, ARL4D, ARLN, ARPC5, ART3, ATP5PF, B2M, BCL3, BHLHE40, BLVRB, BMPER, BMX, BRIX1, BTG1, C1R, C3, C7, C8orf34, CALCRL, CAMK2G, CATSPERB, CAVIN3, CCL2, CCN1, CD248, CD63, CDC42EP2, CDH18, CDON, CENPO, CFAP298, CFD, CFL1, CHRDL2, CHRM2, CILP, CLEC12A, CLIC1, CNTNAP2, COCH, COL15A1, COL6A2, COL9A3, COX4I1, COX5A, COX7A2, CRY1, CTSC, CTSL, CXCL12, CXCL14, CYGB, CYSLTR2, DAB2, DBI, DDAH2, DGKG, DHCR7, DHFR, DLK1, DOCK2, DOCK8, DUSP4, EDNRB, EEF1A1, EFEMP1, EGR3, EID1, EIF1, ELANE, EMP3, ENPP2, EPHX1, EPS8L2, ERBB4, ERH, ESR2, FABP4, FADS2, FAIM2, FAM184A, FAM184B, FAM227B, FAM32A, FBLN2, FBXO2, FGF10, FGF7, FHL2, FHL3, FILIP1, FLNB, FMNL1, FTH1, FTL, G0S2, GADD45GIP1, GAPDH, GNA14, GNAO1, GPC5, GPRC5A, GPX3, GPX4, GRID2, GRIK1, GRIN2A, GRIN3A, GSTM3, GSTP1, H2AJ, H3-3B, HACL2, HES1, HGF, HLA-C, HMCN2, HOOK2, HOXB2, HSP90AB1, HSPA8, HTRA3, ID2, ID3, IER2, IER3, IER5L, IFI27L2, IFITM2, IFITM3, IGDCC4, IGFBP4, IGFBP6, ITGBL1, ITPRID1, JUNB, KAZN, KCNE4, KCNMB1, KCNQ1, KIAA1755, KLF10, LAMA4, LAMTOR4, LAPTM4A, LARP6, LDHA, LDHB, LDLR, LGALS1, LPCAT2, LRP1, LRP1B, LRP4, LRRN1, LSAMP, LSP1, MAN2A2, MAOA, MAP1LC3A, MAP3K19, MAPK4, MARCKSL1, MGP, MGST1, MKRN3, MMP16, MPP7, MRGPRF, MROH2B, MT-ATP6, MT-CO1, MT-CO2, MT-CO3, MT-CYB, MT-ND1, MT-ND2, MT-ND4, MT-ND5, MT-ND6, MYH6, MYL12A, MYL6, NALCN, NAT1, NAT9, NAV3, NDUFA1, NDUFS2, NDUFS5, NECAB1, NEK6, NGF, NID2, NLGN1, NMRK2, NOVA1, NPPC, NQO1, NUPR1, NXT1, OSMR, OST4, PAM16, PAMR1, PCBP1, PCBP3, PCDH7, PDE10A, PDE1C, PDE4D, PDGFRB, PEA15, PECAM1, PFDN2, PFN1, PGCKA1, PIM1, PIR, PKM, PLA2G2A, PLAC9, PLAT, PLAU, PLCXD3, PLIN2, PLN, PNRC1, POLD2, PPIB, PPL, PPP1R3C, PRDX1, PRICKLE1, PSMA7, PTCHD4, PTGES, PTGFR, PTGIR, PTGIS, PTMA, PTMS, PTN, PTPRO, PTRHD1, RARRES1, RASD1, RET, RHOT2, RIPOR3, RNF24, RPL10, RPL10A, RPL13A, RPL15, RPL23A, RPL27A, RPL3, RPL35, RPL38, RPL6, RPL7, RPLP0, RPLP1, RPLP2, RPS12, RPS15, RPS18, RPS19, RPS25, RPS27, RPS5, RPS9, RTCB, RUNX1, S100A10, S100A11, S100A4, S100A6, SAP18, SAT2, SCARA5, SELENBP1, SELENOK, SELENOM, SELENOS, SEPTIN9, SERF2, SERPINF1, SH3BGRL3, SHISA5, SLC1A2, SLC25A4, SLC25A6, SLCO2B1, SOCS3, SOX9, SPARCL1, SPDYE2, SPDYE5, SPOCK3, SSR2, ST3GAL5, STEAP4, STK32A, STK32B, STX16, TBX20, TCEAL8, TCEAL9, TCF24, TFR2, TGFB1, TGFB1I1, THBS2, TIMP1, TIMP3, TM4SF1, TMEM100, TMEM108, TMEM176A, TMEM176B, TMEM45A, TNFAIP6, TNFRSF12A, TNFRSF1A, TOB1, TRIM47, TRIP10, TRPT1, TUBB, UBE2J1, UBL5, USP39, VASN, VEGFD, YWHAH, ZBTB7C, ZFP36, ZNF260, ZNF385A, ZNF589

Column: NIHMS1835045-supplement-Supp_table_21_6.xlsx-control_PKP2-Gene
Genes (163): ACE2, ACSM6, ADA, ADAM19, ADAMTS19, ADAMTS4, AIF1L, AKR1C1, APOD, APOE, ARL4D, ATP6V1F, BCL2L14, BHLHE40, BMPER, BMX, C1R, C3, CCL2, CD248, CDH18, CFAP298, CFD, CHRDL2, CILP, CLEC12A, COL15A1, COL6A2, CYSLTR2, DLK1, EDNRB, EFR3B, EID1, ELANE, EMILIN1, ENG, ESR2, FAIM2, FAM184A, FAM50A, FBXO2, FGF10, FGF7, FHL3, FLNB, FMNL1, FST, FTL, GNAO1, GPC5, GRID2, H2AJ, HACL2, HES1, HEYL, ID2, ID3, IDH3G, IER3, IER5L, IFITM2, IGFBP4, IGFBP6, INSRR, ISOC1, ITGBL1, ITPRID1, KAZN, KCNQ1, KLF10, LPCAT2, LRP1, LRP4, LRRC23, LSAMP, LSP1, MAP3K19, MAPK4, MARCKSL1, MESD, MKRN3, MRGPRF, MRPL50, MTSS2, MYH6, MYL6, NAT9, NDUFS2, NEK6, NGF, NGFR, NMRK2, NOCT, NPPC, OSMR, OST4, P4HA2, PAM16, PCBP1, PDE10A, PDGFRB, PGCKA1, PIM3, PLA2G2A, PLAC9, PNRC1, PPL, PPP1R3C, PRICKLE1, PTGFR, PTGIR, PTGIS, RASD1, RBFOX1, RCE1, RGL3, RHOT2, RNF152, RNF24, RPL15, RPL27A, RPL38, RPL7, RPS25, SAT2, SELENBP1, SEPTIN9, SERTAD3, SH3BGRL3, SIGIRR, SLC29A1, SLC39A1, SLC51A, SLC5A9, SMDT1, SMIM15, SOX9, SPDYE2, ST3GAL4, ST3GAL5, STEAP4, TBX20, TCEAL9, TCF24, TGFB1I1, TM4SF1, TMEM100, TMEM176B, TMEM214, TNFRSF12A, TNFRSF1A, TRIM47, TRIP10, TUBB, UQCRB, USP2, USP39, VASN, VEGFD, XBP1, ZC3H12A, ZFAND2B, ZNF19

Column: NIHMS1835045-supplement-Supp_table_21_6.xlsx-control_PVneg-Gene
Genes (71): ACE2, ADA, ADAMTS1, ADAMTS4, ALKBH6, ATP1B3, BMX, BTG1, C3, CATSPERB, CCL2, CD248, CD38, CFD, CHRDL2, COX7C, CTSL, DLK1, DXO, EDNRB, EID1, EIF1, ELANE, FGF10, FGF7, FTH1, FTL, G0S2, GPRC5A, HES1, ID2, IFITM3, KAZN, LRTM1, MAP1LC3A, MARCKSL1, MCRIP2, MT-CO1, MT-CO2, MT-CO3, MT-ND1, MT-ND2, MT-ND4, NAMPT, NAT9, NDUFS2, NPPC, OSMR, PDGFRB, PKM, PLA2G2A, PLEKHA7, PLN, PNRC1, PPIB, PPL, PTGFR, RARRES1, RHOT2, S100A4, SAT1, SELENBP1, SELENOS, SLC39A1, SOCS3, TMEM176A, TMEM176B, TRIM47, VEGFD, ZFP36, ZRANB2

Column: NIHMS1835045-supplement-Supp_table_21_6.xlsx-control_RBM20-Gene
Genes (113): ACAT2, ACE2, ADA, ADAMTS19, ADAMTS4, ADH1B, AKR1C1, ARL4D, ATP5MG, AVPI1, BHLHE40, BMPER, BMX, C1R, C3, C6orf120, C7, C8orf34, CACNA2D3, CATSPERB, CCL2, CCN1, CDH18, CERS4, CFD, CHRDL2, CILP, CLEC12A, CYSLTR2, DRC9, EDNRB, EID1, ELANE, EPHA6, EPHX1, ERBB4, FADS1, FAIM2, FAM184A, FGF10, FGF7, FLNB, FMNL1, FST, FTL, GNAO1, GPC5, GPRC5A, GPX3, GRID2, HES1, HEXB, HMCN2, ID2, IFITM2, IGDCC4, INSRR, ITPRID1, KAZN, KCNE4, KCNQ1, KCTD11, LAMA4, LSAMP, LSP1, MARCKSL1, MELTF, MESD, MGST1, MT-CO1, MYC, MYH6, NALCN, NGF, NPPC, PDE10A, PDE1C, PDGFRB, PIR, PKM, PLA2G2A, PLAC9, PLCXD3, PLIN2, POR, PPIB, PPL, PRICKLE1, PTGFR, PTMA, RAPGEFL1, RET, RIPOR3, RNF24, RPL38, SELENBP1, SH3BGRL3, SH3PXD2B, SHISA5, SLC1A2, SLC7A5, SLCO2B1, SPDYE2, ST3GAL4, ST3GAL5, TBX20, TCF24, TMEM100, TMEM150C, TNFAIP6, TXNRD1, VEGFD, ZNF589

Column: NIHMS1835045-supplement-Supp_table_21_6.xlsx-control_TTN-Gene
Genes (380): ACADVL, ACE2, ACTB, ACTG1, ADA, ADAMTS1, ADAMTS19, ADAMTS4, ADAMTSL2, ADCY3, ADH1B, ADM, AGBL1, AGBL5, AIFM2, AKR1C1, ANGPTL1, APLNR, APOD, APOE, APOL3, ARHGDIA, ARHGEF3, ARL4D, ASB10, ASRGL1, ATG101, ATP1B3, ATP5MC3, AUP1, AVPI1, B2M, BANK1, BCL2L14, BHLHE40, BMPER, BMX, C1QTNF1, C1R, C1S, C3, C7, C8orf34, CALCRL, CALU, CATSPERB, CCBE1, CCL2, CCL28, CCN1, CD248, CD38, CD63, CDC42EP4, CDH18, CDON, CDSN, CEBPD, CENPO, CENPT, CERS3, CFD, CFL1, CHDH, CHI3L2, CHRDL2, CHST11, CILP, CLEC12A, CLIC1, CNTN5, CNTNAP2, COCH, COL6A2, CSF1, CSTF2T, CXCL12, CXCL14, CYGB, DAO, DBN1, DBX2, DDAH2, DDIT3, DDX18, DEGS1, DHCR7, DLK1, DOCK2, DOCK8, EDC3, EDNRB, EFEMP1, EID1, EIF1, EIF4A1, ELANE, EMP3, EPHA6, EPHX1, ERBB4, EYA1, FABP4, FAIM2, FAM184A, FAM227B, FBLN1, FBLN2, FBXO2, FGF10, FGF7, FILIP1, FKBP2, FLNB, FLOT1, FMNL1, FOS, FSHR, FST, FTH1, FTL, G0S2, GADD45B, GAPDH, GAS1, GDAP1L1, GMPPB, GNA14, GNAO1, GPC5, GPRC5A, GPX3, GRAMD1B, GRID2, GRIK1, GSTP1, GUCY1A1, H3-3B, HAS1, HES1, HGF, HNRNPA0, HOXB2, HSP90AB1, ID2, ID3, IDH3G, IER2, IFITM2, IFITM3, IGDCC4, IGFBP4, IGFBP6, INSRR, ISOC1, ITGBL1, ITPRID1, JAKMIP2, JTB, JUNB, KAZN, KCNE4, KCNH8, KCNJ6, KCNMB1, KCNQ1, KLF10, KLF4, LAPTM4A, LDHA, LDLR, LGALS2, LINGO1, LINGO2, LITAF, LMNA, LRP1, LRP4, LSAMP, LSP1, LYSMD2, MAGED2, MAOA, MAP1LC3A, MAPK4, MARCHF3, MARCKS, MARCKSL1, MCRIP2, MELTF, MGP, MGST1, MIDN, MKRN3, MMP14, MMP28, MPDU1, MRGPRF, MROH2B, MT-CO1, MT-CO2, MT-CO3, MT-ND1, MT-ND2, MT-ND3, MT-ND4, MT1A, MT1E, MT1M, MT1X, MT2A, MTHFR, MTSS2, MYDGF, MYH6, MYL6, NAMPT, NAT9, NAV3, NCK1, NDUFA1, NDUFS2, NECAB3, NEK6, NGF, NGFR, NOCT, NOVA1, NPPC, NR4A1, NR4A3, NUPR1, OSMR, OSTC, OSTM1, PAM16, PCBP1, PCOLCE, PDE10A, PDE1C, PDGFRA, PDGFRB, PGCKA1, PKM, PKNOX2, PLA2G2A, PLAC9, PLAU, PLAUR, PLCXD3, PLIN2, PLK3, PLTP, PLXND1, PNRC1, POLD2, PPARG, PPIB, PPL, PPP1R7, PRDX1, PRICKLE1, PSMA7, PSMB6, PSMB9, PSMD13, PTGES, PTGFR, PTGIR, PTGIS, PTMA, PTMS, PTN, PTPRS, RAB34, RARRES1, RASD1, RELN, RET, RHOT2, RIPOR3, RNF122, RNF152, RNF24, RPL10, RPL10A, RPL13A, RPL15, RPL3, RPL34, RPL41, RPLP0, RPLP1, RPLP2, RPS14, RPS15, RPS18, RPS19, RPS25, RPS28, RPS9, RPSA, RTCB, S100A11, S100A4, S100A6, SBDS, SCARA5, SCCPDH, SCPEP1, SELENBP1, SELENOK, SELENOM, SEPTIN9, SERPINF1, SH3BGRL3, SHISA5, SLC1A2, SLC2A3, SLC39A7, SLC5A9, SOCS3, SOX9, SPDYE2, SPOCK3, SREBF1, SSR4, ST3GAL4, ST3GAL5, STAT3, STEAP4, STK32B, SYN3, TBX20, TCEAL1, TCEAL8, TGFB1I1, THBS2, TIMP1, TIMP3, TLE2, TLNRD1, TM4SF1, TMA7, TMBIM1, TMED2, TMEM100, TMEM176A, TMEM176B, TMEM196, TMEM214, TMEM45A, TMSB4X, TNFAIP2, TNFAIP6, TNFRSF19, TNFRSF1A, TP53I11, TPM4, TPST1, TRIM13, TRIM47, TRIP10, UBE2J1, UBXN11, UQCRB, USP39, VASN, VCP, VEGFD, WDR45, YWHAH, ZBTB7C, ZC3H12A, ZFP36, ZNF19, ZNF385A, ZNF565, ZNF589, ZYX

Column: NIHMS1835045-supplement-Supp_table_27_12.xlsx-LMNA_control-Gene
Genes (297): ABCC1, ABLIM3, ACADL, ACAN, ACSF2, ACTN4, ADAMTS15, ADAMTS2, ADAMTS3, ADAMTSL1, ADARB1, ADGRD1, ADGRG7, AEBP1, AFAP1, AFF3, AHNAK, AKAP12, AKAP6, ALDH1A2, ALPL, ANK3, ANKRD29, ANKRD6, ANO3, ANTXR1, ARHGAP10, ARHGAP21, ARHGEF10L, ARHGEF26, ARL15, ARMC9, ASAP1, ATAD2, ATP10A, ATXN1, B3GALNT2, BACE2, BICC1, BMP6, BRSK1, C12orf75, C1orf198, C5orf46, CABLES1, CAMSAP2, CARMIL1, CDH13, CDH2, CELF2, CFLAR, CGNL1, CHST8, CHSY3, CLASP1, CNKSR3, CNTNAP2, COL14A1, COL16A1, COL21A1, COL25A1, COL4A3, COL4A4, COL6A6, CPED1, CPXM2, CRACD, CTDSPL, CTIF, CTPS1, DAPK1, DCDC2C, DDAH1, DDB2, DMD, EDIL3, EEF2K, EFEMP1, EGFR, ELL2, ELN, ENTREP2, EXT1, FAT3, FBLN5, FBN1, FGF14, FIZ1, FKBP5, FLNA, FLNB, FNIP2, FOXO1, FOXO3, FRAS1, FRMD4A, GALNT15, GALNT16, GALNT18, GARRE1, GATA6, GEM, GLI2, GLIS1, GLIS3, GLS, GOLGA8A, GOLGA8B, GOLGA8N, GPM6A, GPR137C, GRB10, GTF2IRD1, H1-3, HBB, HEG1, HIPK1, HIVEP3, HSD17B12, HSPA1A, HSPA1B, HTR2A, HTR7, HYDIN, IGF1R, IL17D, IL4R, INSR, IRAK3, ITGA11, ITGA9, JAK2, KALRN, KCNK6, KCNT2, KIAA1671, KLF15, KLHL29, L3MBTL4, LAMA3, LDLRAD4, LGR6, LHFPL2, LIFR, LIMCH1, LPP, LTBP1, LTBP2, LUZP2, MAFK, MAGI1, MAMLD1, MAP3K5, MATN2, MBOAT2, MBP, MEGF6, MERTK, METTL24, MGMT, MICAL2, MICAL3, MID1, MMP19, MTHFD1L, MTSS1, MYH10, MYH11, MYO9B, NAALADL2, NAP1L1, NAV2, NCOA3, NEO1, NEXN, NFIX, NKAIN3, NKD1, NOS1AP, NPAS1, NPAS2, NPPA, NPPB, NR1H4, NR4A1, NR4A3, NRP2, NRXN3, NTM, NTRK3, PALLD, PALM2AKAP2, PAM, PARD3B, PDGFD, PDK4, PDLIM3, PDZRN3, PER1, PICALM, PIEZO2, PIK3R1, PKDCC, PKHD1L1, PLA2R1, PLCG2, PLD5, PLSCR4, PLXDC2, PLXNA4, PLXNB1, PPP1CB, PPP1R9A, PRAG1, PRELID2, PRKD1, PRRX2, PSORS1C1, PTPN14, PTPRZ1, PXDC1, PXDNL, RAB40B, RAI14, RAI2, RAPGEF5, RASAL2, RASGEF1B, RASSF2, RASSF4, RCAN2, RGS2, RGS7BP, RHOU, RTL9, RTN1, RXFP1, RYR3, SAMD5, SAMHD1, SASH1, SDK1, SH3BP5, SH3RF3, SIPA1L1, SKI, SLC24A3, SLC26A3, SLC38A2, SLC6A1, SLIT3, SLITRK4, SMAD6, SMAD7, SMOC2, SORBS1, SPINK1, SRGAP2B, SSBP3, SSH1, STARD5, SUGCT, SVEP1, SVIL, SYNDIG1, SYNJ2, SYTL2, SYTL4, TAF5L, TANC1, TBKBP1, TC2N, TGM2, THRB, TLE2, TOM1L2, TRABD2B, TSC22D1, TSC22D3, UACA, USP53, UST, VCAN, VEGFC, WIPF3, WNK3, WWC2, XYLT1, YJEFN3, ZBTB16, ZDHHC14, ZFAND5, ZFHX4, ZMAT1, ZNF331, ZNF536, ZNF704

Column: NIHMS1835045-supplement-Supp_table_27_12.xlsx-PKP2_control-Gene
Genes (173): ADARB1, ADGRF5, ADGRL3, ADRA1B, AFF3, ALDH1A2, ANK3, ANKRD29, ANO3, APBA1, ARHGAP10, ARL15, ARMC9, ART4, ASAP1, ASIC2, ATP10A, BCKDHB, BICC1, BICD1, BMP6, C5orf46, CABLES1, CARMIL1, CBR4, CDC73, CDK6, CDKL1, CDYL2, CELF2, CFH, CGNL1, CLIC4, CNKSR3, CNNM2, COL14A1, COL21A1, COL25A1, COL26A1, CPXM2, CTDSPL, DDAH1, DDB2, DEPP1, DGKG, ECRG4, EGFR, ELN, ENAH, EXT1, EYA2, FGF14, FKBP5, FLNB, FOXO1, FOXO3, FRMD4A, GATA6, GEM, GEN1, GFRA1, GPC3, GRB10, HMCN1, HTR7, HTRA1, IFT122, IL33, IRAK3, ITGA11, ITGBL1, KCNT2, KLF12, KLHL29, LAMA3, LDLRAD4, LIFR, LMCD1, LMOD1, LPAR1, LPP, LRRC17, LTBP1, LUZP2, MAGI1, MAMDC2, MAMLD1, MAP3K5, MAP4K3, MBOAT2, MED13L, MEGF6, MFAP4, MGMT, MICAL3, MND1, MOB3B, MYO10, MYO1E, NAALADL2, NAP1L1, NAV2, NCKAP5, NEO1, NEXN, NFIA, NHS, NLGN4Y, NTM, NTRK3, PALLD, PARD3B, PDE4B, PDZRN3, PELI2, PER1, PICALM, PIEZO2, PIK3R1, PLD5, PLPPR4, PPP1CB, PRELID2, PRKAR1B, PRKD1, PTPN14, PTPRZ1, PXDNL, RAB40A, RAB8B, RANBP17, RASAL2, RASSF2, RCAN2, RGS7BP, RNF217, RRAS2, SAMHD1, SASH1, SDC2, SEMA5B, SH3RF3, SIPA1L1, SLC39A11, SLIT3, SLITRK4, SMAD6, SMOC2, SMURF1, SORBS1, SORT1, SPSB1, STK17B, STOX2, SUGCT, SULF1, SYTL2, TANC1, TBX15, TESK2, TLN2, TMEM131L, TRABD2B, TRMT9B, TRPC6, TSC22D3, VCAN, XYLT1, ZBTB16, ZDHHC11B, ZNF536, ZNF704, ZNF98

Column: NIHMS1835045-supplement-Supp_table_27_12.xlsx-PVneg_control-Gene
Genes (56): ADGRL3, AFF3, ANO3, ARHGAP10, BMP6, CABLES1, CARMIL1, CCN2, CENPE, CRIM1, CTDSPL, CYP19A1, DCLK2, EDIL3, ELN, EPSTI1, EXT1, FOSB, FRAS1, GPR176, HTR7, JUN, KCNS3, LTBP1, LUZP2, MAP2, MAP3K5, MCU, MEOX2, NAV2, NOX4, NPAS3, NPPB, PARD3B, PDGFD, PELI2, PIEZO2, PLD5, PLXDC2, PPP1CB, RAPGEF5, RASAL2, RCAN2, SLITRK4, SMOC2, SUGCT, SVEP1, TEKTIP1, TRABD2B, TRPC6, TSPAN9, UACA, WIPF3, XAF1, ZBTB16, ZNF358

Column: NIHMS1835045-supplement-Supp_table_27_12.xlsx-RBM20_control-Gene
Genes (177): ACAN, ACTN4, ADAP1, ADARB1, ADCY1, AEBP1, AFF3, ALDH1A2, AMPD2, ANK3, ANKRD6, ANO3, ARHGAP10, ARHGAP21, ARHGEF26, ATP10A, ATP9B, BICC1, C11orf96, CARMIL1, CCDC3, CCN1, CCN2, CDR2L, CELF2, CENPC, CENPE, CFH, CFLAR, CIB4, CNTN4, COL21A1, COL4A3, COL4A4, COL8A1, CPED1, CPXM2, CTDSPL, DCDC2C, DDX3Y, DEPP1, DGKG, DLG3, DOCK9, DPYSL3, ECRG4, EDIL3, ELN, ENG, EXT1, FKBP5, FLNA, FLNB, FOS, FOSB, FRAS1, FRMD5, GALNT17, GALNT18, GATA6, GEM, GOLGA8B, GOLGA8N, GXYLT2, HBA2, HBB, HIF3A, HMCN1, HTR7, ID1, ID4, IL6, IRS1, ITGA9, ITGBL1, JAK2, KALRN, KCNK3, KCNMA1, KLF15, KMT5A, KYAT1, LAMA3, LDLRAD4, LGR6, LPP, LRIG3, LRRC4C, LTBP1, LUZP2, MALRD1, MAML3, MAP2, MAP3K5, MARVELD1, MFAP4, MICAL3, MTHFD1L, MTSS1, MYH10, MYH11, NAV2, NEO1, NEXN, NOS1AP, NPPA, NR4A1, NRP2, NRXN3, NTRK3, PALLD, PARD3B, PDGFD, PDLIM3, PDZRN4, PER1, PHYHIP, PLD5, PLSCR4, PLXDC2, PPP1CB, PTPN14, PTPRZ1, RAI2, RANBP3, RANBP3L, RASAL2, RGS7BP, SAMD11, SAMD3, SAMHD1, SDK1, SESN3, SH3BP5, SH3RF3, SIPA1L1, SLC38A2, SMAD6, SORBS1, SORT1, SPAG8, SPEG, SRF, SSBP3, ST6GALNAC5, STARD5, STON1-GTF2A1L, STOX2, SUGCT, SULF1, SVEP1, SVIL, TASOR, TBL1X, TCEAL4, TDRD6, TESK1, TGM2, THRB, TIPARP, TMEM131L, TP53INP2, TRMT9B, TSC22D1, TSC22D3, TTLL1, TTLL7, U2AF1, UACA, UNC13A, VCAM1, VPS13A, WFDC1, ZBTB16, ZDHHC11, ZDHHC14, ZNF827

Column: NIHMS1835045-supplement-Supp_table_27_12.xlsx-TTN_control-Gene
Genes (60): AFF3, ANK3, ARHGAP10, ARHGEF26, ARL15, ATP10A, BMP6, CABLES1, CARMIL1, COL21A1, DCDC2C, ELN, EXT1, FGF14, FKBP5, FOSB, FOXO3, GATA6, GLIS1, GRB10, HBB, KCNS3, LAMA3, LMCD1, LTBP1, LTBP2, MAP2, MAP3K5, MB, MID1, MOB3B, MSR1, NAV2, NHS, NPPA, NRP2, PARD3B, PIEZO2, PLD5, PLXDC2, PPP1CB, PRELID2, PTPN14, RAB11FIP3, RAI2, RASAL2, RASSF2, RCAN2, SASH1, SIPA1L1, SLC29A3, SMAD6, STARD5, TCP11L2, TMC7, TRABD2B, UACA, ZBTB16, ZDHHC11B, ZNF704

Column: NIHMS1835045-supplement-Supp_table_11_13.xlsx-control_LMNA-Gene
Genes (813): A2M, ABCA6, ABCA7, ABCB9, ABCC3, ABCG1, ABHD14B, ABLIM2, ABRA, ACER2, ACSBG2, ACTB, ACTG1, ADAM11, ADAM12, ADAMTS15, ADAMTS17, ADAMTS20, ADAMTS7, ADAMTSL3, ADCY3, ADGRE5, ADGRL1, ADH1B, ADIRF, ADRB1, AFAP1, AGBL1, AK9, AKAP19, AKAP9, ALG1L2, ANKS1B, ANXA1, ANXA13, APBB1, APOBEC2, APOD, APOE, AQP4, AQP7, ARF5, ARF6, ARHGAP22, ARID3A, ARMH1, ARRB2, ART1, ASAP3, ASB10, ATP13A4, ATP23, ATP2C2, ATP5MC1, ATP5ME, ATP8A2, B2M, B3GALT2, B3GAT2, B4GALNT2, B4GALNT3, B4GALT6, BANK1, BCAM, BCKDK, BCL11A, BCORL1, BGN, BHLHE40, BIN2, BLVRB, BMP7, BMPR1B, BOP1, BRIP1, BSG, BZW2, C11orf96, C14orf119, C17orf78, C1R, C1RL, C1S, C1orf174, C2orf68, C3, C8orf34, CA14, CA5A, CACNA1A, CACNA1D, CACNB2, CADPS2, CALN1, CAMK4, CATSPERD, CCBE1, CCDC106, CCDC178, CCDC179, CCDC190, CCDC3, CCDC85A, CCDC88C, CCDC9B, CCL2, CD34, CD58, CDCA2, CDH1, CDH18, CDH22, CDH26, CDH3, CDH4, CDON, CEACAM19, CELF4, CELF5, CEP85L, CES2, CFAP418, CFAP92, CFD, CFTR, CHDH, CHL1, CHRNA7, CIT, CITED2, CKM, CLCF1, CLEC2D, CLIC1, CLIC2, CLIP2, CLMN, CLMP, CLNK, CNGA1, CNN2, CNPPD1, CNPY4, CNTN6, CNTNAP2, CNTNAP3, CNTNAP5, COCH, COL13A1, COL15A1, COL25A1, COL26A1, COL6A2, COL6A3, COMTD1, CORIN, COX17, COX6B1, COXFA4L2, CPA6, CPHXL, CPNE3, CPNE9, CPS1, CRACR2B, CREB3, CREB3L1, CRIP2, CRIP3, CRLF1, CSMD1, CSMD3, CTNNA2, CXADR, CXCL12, CYBA, CYP3A43, CYP4V2, DCDC1, DCDC2, DCN, DDX39A, DEPP1, DGKA, DGKB, DHRS1, DIRAS1, DISC1, DNAH11, DNAH2, DNAH3, DNAH9, DNAJB1, DNASE1L1, DNER, DNM1, DOCK8, DOP1B, DPF3, DPP6, DRAM1, DSCAM, DUOX1, DUSP22, DYRK3, EBF2, EDARADD, EDNRB, EEF2K, EFEMP1, EFHC2, EGFLAM, EHD1, ELF3, EML1, EMP2, EMP3, ENO3, ENO4, ENTPD1, ENTREP2, EPHA6, EPHB1, EPHB2, EPHX1, EPN3, EPOR, ESAM, ESR1, ETNPPL, ETS1, EVA1A, EXD1, EXPH5, FABP4, FADS2, FAM110D, FAM120C, FAM135B, FAM178B, FAM219B, FAM43A, FANCA, FBLN1, FBLN2, FBLN5, FBN3, FBXO17, FBXW8, FEM1A, FER1L6, FGF12, FGF7, FHL2, FKBP7, FLOT1, FLOT2, FLT3, FMNL2, FN1, FRAS1, FSD2, FUCA2, FYB1, G0S2, GABBR2, GABRR1, GADL1, GALK1, GALNT13, GALNTL6, GAMT, GAS2, GBX1, GDPD1, GFPT2, GGT5, GIPR, GLA, GLCE, GMEB1, GML, GMNC, GNA14, GNAL, GNG11, GNG4, GP1BA, GPC4, GPD1, GPI, GPRC5B, GPT2, GPX3, GRIA1, GRIK2, GRIK4, GRIN2D, GRIN3A, GRK5, GRM7, GRM8, GRXCR2, GUCY1A2, H1-0, H2BC21, H2BC5, HCFC1R1, HDAC10, HDAC11, HEATR5B, HECW1, HEY2, HIGD1B, HMCN2, HMG20B, HMOX2, HOOK1, HRH1, HRH2, HS3ST1, HSPB7, HTRA3, ID3, IDH1, IDH2, IDO1, IFI27, IFITM2, IFITM3, IFNLR1, IFRD2, IFT25, IGFBP4, IGFBP6, IGSF3, IKBIP, IL13RA1, IL17RB, IL17RD, IL1RAPL2, IL20RA, IMP4, INO80D, INPP5J, IQGAP2, IRF2, ISG15, ISOC1, ITGA3, ITGA8, ITIH5, ITPKB, ITPR3, ITPRID1, JCAD, JUNB, KANK3, KAZN, KBTBD11, KCNB2, KCNE4, KCNH3, KCNH5, KCNIP3, KCNS3, KIF4A, KIFC3, KLF6, KLHL1, KLHL30, KLHL32, KLHL41, KLKB1, KNG1, KRTAP10-4, KSR2, LAMC3, LARP6, LASP1, LBH, LDAF1, LDB2, LDHA, LMNA, LMNTD1, LMO1, LOC102724023, LONRF3, LOXL2, LPAR3, LPAR5, LPCAT4, LRFN5, LRP1, LRP4, LRRC10, LRRC14B, LRRTM4, LRSAM1, LRTM1, LSAMP, LTBP2, LZTFL1, MAGIX, MAN1C1, MANEA, MAP2K1, MAP2K6, MAP3K14, MAP3K8, MAPKAPK3, MARCHF11, MBOAT1, MCF2L, MCTP2, MED22, MEF2C, MEGF11, MEGF6, MEI1, MEI4, MEIOB, MEIS1, MEP1B, MFHAS1, MGP, MGST1, MID1IP1, MIEN1, MKRN3, MLF2, MLXIPL, MME, MMP26, MOG, MPPED2, MPZL3, MRC2, MRPL14, MRPS6, MS4A13, MSANTD1, MSR1, MTA1, MVB12A, MYC, MYH13, MYL6, MYO1E, MYO3A, MYO3B, MYT1L, NAALAD2, NAPRT, NBPF1, NDC80, NDRG2, NDST3, NDUFB1, NEIL1, NETO2, NFE2L3, NFXL1, NIBAN2, NIM1K, NIN, NIPAL1, NIPSNAP3B, NKX2-5, NLRP7, NOMO2, NOS1, NPAS1, NR1H3, NRSN2, NRXN1, NTM, NTRK3, NUDT12, NUDT4, NXN, OCEL1, OGFOD2, OPCML, OSBPL10, P3H4, PAIP2B, PAQR5, PARP9, PCDHB15, PCOLCE, PCYT1B, PDE1C, PDE4A, PDE6C, PDGFRB, PDIA5, PDPN, PES1, PFKM, PFN1, PGM2L1, PHACTR3, PHEX, PHTF2, PIEZO2, PIGH, PITPNC1, PITPNM2, PKHD1, PKN3, PKNOX2, PLA2G2A, PLAC9, PLCH1, PLEKHA4, PLEKHG2, PLN, PLP2, PLTP, PLXDC1, PLXNC1, PMP22, POFUT4, POGLUT3, POLR2I, POLRMT, POSTN, PPARGC1B, PPM1H, PPP1R12B, PPP1R13L, PPP1R16A, PPP1R1A, PPP1R1C, PPP1R3C, PPP2R5C, PPP3CA, PRDX4, PRELID2, PRELP, PRKCD, PROB1, PROSER2, PRR11, PSME1, PSTPIP2, PTCH2, PTDSS1, PTGIS, PTMA, PTMS, PTPRN2, PTPRO, PTPRU, PYGM, PYGO1, QPCTL, RAB26, RAB3A, RABGGTA, RACGAP1, RAPGEFL1, RASGRP2, RASSF3, RBFOX1, RBFOX3, RBM47, RBP7, RCAN1, RCC1, REEP2, RERG, RGMA, RGPD8, RGS7, RHOF, RHOT1, RIMKLB, RIMS1, RITA1, RNASE1, RNF122, RNF125, ROBO1, ROR2, RP1, RPH3A, RPL12, RPL13A, RPL21, RPL34, RPS15A, RPS17, RPS18, RPS27, RPS29, RSU1, RTL8A, RTL8C, RTN4RL1, RUNX1, RUSC1, RUVBL1, RXFP1, RYR3, S100A10, S100A11, S100A16, S100A4, S1PR3, SAMD10, SATB2, SATL1, SBK1, SCN1A, SCN8A, SCN9A, SCPEP1, SDK1, SDR39U1, SEC14L2, SEC14L5, SEC61B, SEL1L2, SEL1L3, SELENBP1, SELENOK, SELENOM, SELENOS, SEMA3A, SEMA4C, SEPTIN1, SEPTIN14, SEPTIN6, SERPINB8, SERPINE1, SERPINF1, SERPING1, SERTAD3, SEZ6L, SGCB, SGCZ, SGSM1, SH3BGRL3, SH3KBP1, SH3PXD2B, SH3RF2, SHANK2, SHISA6, SHMT1, SHTN1, SIGIRR, SLC12A1, SLC12A7, SLC16A2, SLC1A2, SLC24A3, SLC25A43, SLC25A6, SLC26A8, SLC27A5, SLC29A1, SLC2A5, SLC33A2, SLC35B2, SLC35F1, SLC35F2, SLC36A2, SLC50A1, SLC6A16, SLC8B1, SLCO5A1, SLFNL1, SMCO1, SMIM10, SMIM5, SMTNL2, SMYD1, SNAPIN, SNRPD2, SNRPG, SNTG1, SNTG2, SORCS3, SPAG16, SPAG6, SPARC, SPATA24, SPC24, SPDYE1, SPDYE2B, SPDYE5, SPDYE6, SPHKAP, SPMIP4, SPTLC3, SREBF1, SRRM3, SSUH2, ST8SIA1, STAB1, STAB2, STAT3, STEAP1B, STEAP2, STEAP3, STEAP4, STRIP2, STX10, STXBP6, SUMF2, SVEP1, SVOPL, SWSAP1, SYNGR1, SYNM, SYP, SYT1, TAGLN2, TAS1R1, TBCB, TBX20, TCEA3, TCEAL1, TCEAL9, TCF4, TEAD2, TECR, TENM4, TENT5D, TESC, TESK2, TET1, TEX11, TEX14, TF, TGFA, THAP8, TIAM1, TIMP1, TINAGL1, TIPE1, TKT, TLL2, TLN2, TM4SF1, TMA7, TMC1, TMC5, TMC7, TMED1, TMEM132D, TMEM150C, TMEM163, TMEM176A, TMEM219, TMEM38A, TMEM51, TMEM65, TMEM69, TMSB10, TMUB1, TNFAIP2, TOB1, TOGARAM2, TOM1, TOR4A, TPM2, TRABD, TRAM2, TRAPPC1, TRERF1, TRIM25, TRIM47, TRIM5, TRIQK, TRMT9B, TRPC4, TRPM1, TRPM7, TSBP1, TSHZ2, TSPAN10, TSPEAR, TTLL1, UBASH3B, UBQLN2, UFM1, UNC13A, UQCR11, USP26, USP39, USP43, VIPR2, VIT, VPS35, VWA3A, WASF1, WDFY2, WDR62, WFDC10B, YWHAH, ZAN, ZFAND2B, ZFP36L1, ZMYM3, ZNF219, ZNF260, ZNF565, ZNF668, ZNRF2
